Paper: PMC12354838
Gene lists read by software from the paper's tables and supplementary files (Rummagene). Names were converted to human gene symbols, whatever the organism studied; row order is not kept.

Column: 41523_2025_809_MOESM1_ESM.pdf-2-Unnamed_0
Genes (18): ADAM19, AKT1, BCLAF1, BRCA1, BRCA2, CDH1, F5, FBXW7, GATA3, KMT2A, KMT2C, LAMB3, MAP3K1, PIK3CA, PTEN, PTPRD, TDRD15, TP53

Column: 41523_2025_809_MOESM1_ESM.pdf-3-RB1
Genes (28): APC, ARID1A, ATM, B2M, BYSL, CBFB, COL6A5, CTCF, FGFR3, FOXA1, GPD2, HMCN2, KDM6A, KDR, LAMA5, LAMC3, MAP2K3, MAP2K4, MBD3L3, MED23, MUC12, NBPF12, NCOR1, PLIN4, PLK2, RUNX1, SPEN, TBX3
